Paper: PMC4177365
Gene lists read by software from the paper's tables and supplementary files (Rummagene). Names were converted to human gene symbols, whatever the organism studied; row order is not kept.

Column: v1.xml-Table_1-Unnamed_0
Genes (15): EP400, MORF4L1, ACTL6A, MORF4L2, EPC1, TRRAP, DMAP1, VPS72, BRD8, RUVBL1, KAT5, YEATS4, ING3, RUVBL2, PARP1
